Paper: PMC3097057
Source: Rummagene, which extracts columns of genes from supplementary tables. Genes are given as human symbols even where the study used another organism, and not in the table's order.

Column: v1.xml-Table_2-Gene
Genes (5): ADSS2, ADSS1, NARS2, ASS1, DARS2
